Paper: PMC12105912
Gene lists read by software from the paper's tables and supplementary files (Rummagene). Names were converted to human gene symbols, whatever the organism studied; row order is not kept.

Column: bvaf087.nxml-Table_2-Gene
Genes (6): AKR1C1, AKR1C2, AKR1C3, HSD17B6, SRD5A1, SRD5A2
